Paper: PMC10723669
Gene lists read by software from the paper's tables and supplementary files (Rummagene). Names were converted to human gene symbols, whatever the organism studied; row order is not kept.

Column: pone.0289966.s002.xlsx-human_AAA-Gene_symbol
Caption: 2170 and 312 differentially expressed genes in human and mouse samples, respectively (Fig 5A, **S1 Table**)  Differentially expressed genes in AAA patients and mouse models compared to normal controls.(XLSX)  Click here for additional data file
Genes (2124): SRPRB HBD PCYOX1 CUTC CIAO1 PSMG2 TPM2 DNAJA2 C2orf42 SMIM26 DEAF1 ZNF275 CRYZ CENPB AXIN2 TMEM120A TRIOBP SRSF8 KHNYN FEZ1 TSPO IRF7 FOSB PCNP RAB11FIP3 ADO IMP4 NSMCE4A ARRDC2 DNAJC8 TFPI CDH11 MTX2 XPO1 COPS4 FAM50A TMEM230 NEDD8 CERS6 RARRES1 ROCK1 NDUFV2 PSMC2 MUC13 COX7B GJA1 DDT TBC1D10C PUS1 MXD4 B4GALT5 LILRA3 ZC3H12A SSPN TMEM33 AGL SLCO3A1 IFITM3 RASL11A LMBRD1 NCF2 HCST CCDC92 BRIX1 ALDH9A1 WASL CALCOCO2 SDHA MTRR CYFIP2 DCTN6 NDUFA3 TSEN15 LEP IRF6 GLRX3 NUDT2 DUX3 MAN2B2 SMARCC1 FNBP1L HNRNPH3 TMEM50B MOCS1 ST13 DHX15 LARP6 CLEC2D MANSC1 ARL16 DBNDD2 R3HCC1 ZNF526 HMGN4 EIF2AK2 OAS1 RNF181 TRAPPC4 PFN2 ANKDD1A POLR2I THUMPD1 RB1CC1 DPY30 GRK5 UPF2 STAMBP ALDH18A1 MRPL36 CIAO2A PRSS58 CXXC5 SLC36A4 CST11 RRM1 TIMM10 MRPL51 BORCS7 CEP350 ATL3 CD7 BUD31 PDZRN3 ATF4 PCDH20 EMC6 CTSZ TNFAIP3 HEPH CALM2 RWDD1 PTPRE NDUFB6 F9 POLR2G SRSF7 PROS1 CD1C NIBAN1 COMMD3 PRCP EPG5 GLIS3 PRKRA NOTCH3 SH3BGRL2 OSBPL5 PLCH2 GLG1 PTCHD1 BMI1 CCDC71 GGNBP2 NHP2 MRPS5 CTIF CLEC11A DSEL DYRK2 RGS2 TST CLEC14A TEAD3 BBS7 TEX2 NTN1 PPP1R14A WDR55 PHRF1 IL17B HOXB7 WDR4 DCAF6 RUBCNL SERPINA3 CLDN12 LNPK DUSP10 HAL PRRX2 PC H2AJ TPGS2 VPS36 NCS1 PALLD TFAP2A FAM13B HRCT1 WSB2 OR4D1 ID2 SUCLG2 POMGNT2 MMGT1 TGFBR2 CPD DYM FCN3 PLEKHB2 ACSM2B NDUFA12 FOXC1 TGFB1I1 RPL17 HACL1 RNF7 RBM17 RAB7B CDC26 LAPTM4A GFM1 KDSR PCMT1 ACAT1 HOXC8 CR2 ZNF223 SHC4 LTB B3GALNT1 HOXA10 ZBED1 MRPS28 CHMP4C SLC25A51 PFDN5 FBXO44 LMO4 KCNMB1 MRPL14 MALSU1 TMEM41B CUX1 SNAI2 GALNT18 USP14 ATOSB PRSS55 SYNM AARS1 NR4A1 MMP1 GABPB2 NKIRAS1 CKS1B SLMAP NAV2 AP1G1 TBX2 NR4A3 GANAB PTGIR HSPE1 PRMT5 DENND4C PPOX TMEM52 PRPF31 GID8 LILRB3 DYNLRB1 SUMF1 SORBS2 CD163L1 MTHFD2 VGLL4 CCDC34 CX3CR1 MT1X STARD10 CBX3 GON7 ARL8B CAVIN3 PSMB4 ECI2 COL8A1 WDR36 SELL ADNP RNASEH1 FKBP10 HSD17B12 NOA1 GORASP2 ZYG11B RPL30 POLR2C PIP4K2A CCDC9B RPS29 RPRD1A PNP NENF CHMP4A PSMA2 HDHD2 DIXDC1 SCMH1 NDUFAF2 SIK1 GEM OSTM1 TBL1X UGGT1 RBBP9 AKIRIN1 IARS2 MCAM AKAP1 EBNA1BP2 MINDY3 HOXC4 FOXN2 TIMP4 NXF1 ENDOD1 CSDC2 ZFAND2A TRIM2 EIF3K HSPA8 AMMECR1 SLC4A5 SDC2 SUN2 SCARB2 PIK3R2 PLAC9 LPCAT3 SETD3 GLO1 COX5B DELE1 UBAC1 ARB2A IFT43 RNF38 CPEB3 SLC39A1 SPAG5 CCPG1 UBXN1 FBLN5 GPHB5 EIF1AX NDUFB10 COMMD5 HCAR3 TAF6 FTSJ1 LSM3 TNFRSF4 RPN1 TIPE3 CRYAB PDLIM3 AGER SRSF1 C2CD2 GMDS RRP36 RERG NDUFB3 COA5 GYPC SOD2 IL1B RUSC2 EIF2B5 KDELR1 ATPAF1 CAND2 PPIE UMOD CDO1 ARHGAP10 PAM16 PLPBP RPL34 MACROH2A1 LAMTOR3 METTL22 ZFHX3 MMUT JTB GNAI3 UBQLN2 GPD1L BIN2 RPS17 CTBP1 SRP14 HACD1 DIAPH2 BFAR SLC7A1 PRDM1 TIMCC SMIM45 CHST3 LMOD1 RPS4X ALDH6A1 HPS6 FDFT1 ZCCHC9 SYVN1 CCDC107 FYCO1 PUM1 PPCS SLIRP MTDH PSMC6 THUMPD2 LYRM1 KLK1 MRPL19 CUL4A RAMP1 DNM1L ANAPC5 WLS DACT3 SIAH1 PTPRU PASK HBEGF TTC1 FGFBP2 SUOX GNB5 BUB3 RAB22A IFT25 IL18RAP HNMT TMEM47 SLC22A7 RLIG1 UGP2 GSTO1 LRRC26 SERBP1 INSIG2 KLHL30 LRIG1 ACACA TARS1 CCDC85A SORBS1 PLIN3 TMEM106C AIF1L PPP2R3C TENM1 CAMK2G HMGCS1 BRD7 SMIM7 MAGEH1 RPL9 ATP5PO FKBP1A SCYL1 AVP CWC15 GFOD1 SKP1 ARL17A PRKDC SMARCD3 LRRC8A RPS3A RYK CRBN ARHGEF17 LMO3 CTBS NECTIN3 GLRX5 STK36 MIMS2 FAM50B DEXI PTPN22 PSMB7 PPP2R2B NFIB TRIM60 KIFC2 ECPAS HSPA6 ELP3 CNST DHRS7 APPBP2 CLN5 MGP AUTS2 RPLP0 MGAM GRIA2 STK39 OSBPL2 VGLL3 CYB5R2 PMPCB FYTTD1 CYC1 RPS27 TXNDC17 CHMP2A PCSK5 IL2RB H2AC18 IGFBP3 GRID2 THAP11 POLR3C UPF3B LIMS2 ZBTB20 WDR13 COBLL1 SET LIG1 SPCS1 SCRIB USP9X CDKN2C PCDH7 VEZF1 APP VAMP2 CSTF2T LBH CLDND1 PPP1CB PKP4 PTPN11 ATP8B2 UQCRQ RPS6KB1 DERL1 PDGFA OR8J3 NDUFS3 PARVA RIOX1 H2BC12 ANKZF1 NFU1 COIL PRDX3 ZBED5 GPR17 SAMD4B RPS21 MRPS12 FAAP20 PPP2R3A RECK VBP1 CMBL ALDH1A2 TP53INP2 ZMYND11 NIF3L1 PREB TMEM216 CWC27 GEN1 RBPMS EPHB4 PDCL3 SRI PNPO TXN CDR2L MFGE8 TNFAIP6 ZMAT3 RTN1 SLC66A1 VAMP5 AKR1C4 PIM1 CREBRF DCTN3 CAPZA2 NDUFB7 RHOT1 MRPL1 PEX2 IL13RA1 GRSF1 PLAU CST7 DDX46 MRPL46 SLC38A2 CNOT8 UNC80 RTN4 TSC22D3 SLC16A9 MRPL38 SLC35E3 PACSIN2 ARMC1 KIAA1191 SHCBP1 FKBP5 TCF12 AK2 LSM5 PDHB BDKRB2 H4C3 MED1 PQBP1 NT5C1B AHCTF1 CPED1 SNURF TMBIM4 MEF2C TBC1D3F ZNF260 GK5 HPF1 OS9 RTL8A TRA2B RPUSD2 RABGGTB CERT1 GFPT2 GABRP MSH5 FOXN3 IRAK3 POGLUT1 GAS1 CCNL1 COX6C IMMP2L OPTN MRPL20 FGF13 LILRA5 SORT1 PRDX4 CPSF3 RYR2 CCDC90B PLPP3 HNRNPA1 GAS6 KCNA5 FBXO31 ETS2 INVS HSPB1 INTS10 SPRY1 SMOC2 PCCA ACTR3B NACC2 ARHGEF37 DUSP12 PROK2 NDUFA8 LONP2 UQCC2 ATP9A EFEMP2 FRZB DNAJB5 METTL13 MYDGF CCNI CARD14 TSGA10IP POGK ALKBH5 MRPS21 SPECC1L ATP6V1C1 CHAMP1 EIF3I TDO2 NDUFB5 TSPAN9 STARD8 RPL27A RAB5C BARD1 COL1A1 DROSHA NUP210 CLASP1 P3H2 CERKL REEP5 BOLA3 ATG10 DBT PPA2 ADCY9 TMEM109 ABHD17B GAPVD1 SOD1 TMEM14C U2AF1L4 PACSIN1 SLC30A5 HIF1A GNG12 SATB1 RWDD4 CNOT7 LCN12 DNAH14 TTC13 THBS2 NME1 NXPH3 ZMAT5 ECI1 PCNT CTPS2 PRDM16 KLF9 MRFAP1L1 CD9 PHB1 CXCL2 ITGA11 GTF3A GBP5 CLNS1A CYP26B1 NDUFA7 TGFBR3 PJA2 SMG5 SKIC3 UBE2J1 INTS3 TMEM14A CDC42EP4 ZSWIM1 PHYKPL VPS26A EMC7 WFDC1 IRF2BPL COMMD6 BACE2 VPS29 SNX7 RBM46 STARD7 ITCH SPEG SERF1B ABI3BP PANK2 CACNA1H N4BP1 COL13A1 MAP2K1 MKRN2 NDUFA1 RRAGB MRPL13 PDCD2 PAK1IP1 GOT1 PDE5A TXNRD1 SLC15A4 CD22 SMAD4 ACTN4 HTRA1 TANC1 MSH6 MRPL23 VCAM1 MKKS SON BZW2 CADPS2 RENBP PGRMC2 ITPRID2 LIMCH1 FBXO21 BTF3 CCT7 PDCD7 CPT2 HMGB1 GNLY RBMS1 CLEC10A OXR1 FERMT2 STAM COP1 DNAJB11 FAT1 TMEM204 GDI2 RNF170 HEXB IFT38 KANK1 PPP1R12C MRPL22 GPRC5C KLHL9 RPS27A EFNA1 ORC5 YPEL3 LRP10 TMEM106B STX2 TCEAL9 SEMA4C MSH3 DYSF AKAP8L CDC42 PLS3 ZNHIT3 HIPK2 PDXK KPNA4 PAPSS2 LGALS1 ZFAND5 TBCA LEPROT MFHAS1 SLC39A11 ANAPC4 LANCL1 TAX1BP1 PFKM UBN1 DSTN RPS6 SCARF2 NPTN CCDC12 CFH KCNIP3 HAGH CH25H PEX16 COX16 IDH1 BRI3BP DHCR24 HDDC2 DPH2 TCEAL2 SLC1A3 MYO9A SCN5A C12orf43 SLITRK4 TCEAL1 PTPRF PRKAA1 BTC ATP5PB TAF15 PELO WAS IGFBP6 CYBRD1 DEDD RSU1 DENND1C HNRNPCL1 INTS9 NUDT9 NFIA IP6K1 CAB39 LEPROTL1 CYP4F3 PPA1 EIF3A SPEN HDHD5 GLDN HOXC6 FARSB HNRNPD NEXN PPP1R13B IRAG1 RHOC FHL1 EVA1C LLPH SIM2 LSM2 DDX19A LPAR1 SOWAHC PHYH TM9SF3 PHPT1 UBE3A SESN1 RPS18 EDF1 ACP1 TMEM43 MPC2 ORC6 ZDHHC8 LPP CDS2 LACTB2 FHL5 RNF150 PSMA6 MSRB3 RXYLT1 EXOSC10 DDR2 FEZ2 PIR PRDX1 QDPR PFKFB3 TXNDC15 SMAP1 TRIM4 CCL3 PRNP CHCHD6 CALD1 LSP1 FKBP2 NCK2 CBS IFTAP NOL11 CTPS1 IL10RA CNR1 OSM MRGBP SH3RF3 SLC44A4 EEF2 HIGD1A SMIM11 LAPTM4B GRWD1 CHSY3 YY1 ENTREP3 SEPHS1 SLC25A24 MRPS33 NAV1 ALDH3A2 COQ8A NRDE2 RNF213 ICMT CISD1 HAUS7 IL6 ATP2A2 WARS1 DEGS1 SELENOS MSANTD4 MIER1 ULK1 MOAP1 NPR2 LLGL1 YWHAQ SYNJ1 PLPP7 CSPG4 OARD1 MRPL53 CNN3 GNPAT LRRC37A2 GNA11 EIF5 PHGDH FAM168A ZNF462 DERA PNMA1 COPB1 ING3 SEC61G POTEA S1PR3 SLC25A3 ZCCHC14 NOSIP ADD1 DPYSL3 CD151 CCND2 STARD5 TDG CCND3 ADORA2A SNTB1 EMC1 ROMO1 GPX3 FCGR3B NDUFA11 PIGN STX8 LCMT1 ACADL FCHSD2 SNRPF MTA2 SBDS SBSPON PPFIA1 ESD TXNDC9 HNRNPAB SPOP EPDR1 REPIN1 RPL10A ACO1 SPARCL1 PLAUR CES1 TAF13 LAMTOR5 RAB8B RALGAPA1 THOC7 SLTM CLK1 PEG3 SCUBE3 LAMA5 RAB10 RSL24D1 PDXP SLC35E1 SOWAHD PGRMC1 MRPL24 ARHGAP1 KLF15 SHROOM3 RPAIN CPNE8 RNF126 DDB1 ALCAM CXCL12 TUFM SERF2 NFE2 RDH14 SHKBP1 PSME4 RPS9 RPS27L ZNF689 C3orf70 CKAP4 RPA2 PIGK GOLPH3 NIPAL4 CLEC5A AIRE GNL2 JAM3 MAP2K2 RBX1 FUT4 TACC1 SLC2A3 GLS ASNS PDE4B RNF217 PTGIS ALDH1L1 ESYT1 PIK3R1 SPCS2 DBI DLST SNTB2 NQO1 TNPO1 EPAS1 PRPF19 KCNK17 FBH1 PPP1CC SUSD2 REC8 NFX1 SGCD SGCE ISY1 HNRNPU NDUFS5 HBG2 MAGEE1 RPL39 DIMT1 EFNB2 TRIM32 CAP2 GPN2 ZDHHC9 NDUFAB1 ELOVL6 NUP205 CCT3 CLIP1 PHIP FICD ARGLU1 SNX3 PARM1 CRY1 FIBIN QSOX1 PAM RALBP1 FOXJ2 ANKRD1 BCL11A MTRFR USP38 CSRP2 NUP88 CITED2 CLDN23 MYOM1 CXCL1 RNASE4 CETN3 UBE4B TM9SF2 H3-3B NBPF9 SPINT2 TWSG1 FAM177A1 UBE2E2 GJB2 MANBAL TCEAL8 POMP MED20 NNMT LRRC1 WAC PDHA1 ANGPTL3 SPTSSA OGFOD1 SNRPB2 PAFAH2 TJAP1 PTPRG ATP6V1G1 TMX1 FKBP14 ACOX2 MAGT1 NAP1L4 PURB SLC24A3 DLX4 COX6A1 PHACTR4 FAM20C TAFA4 LYRM2 ERVW-1 ZBTB17 TUBB1 LOXL1 VCP ID1 FBXW4 TSPAN3 EPS15 ARMCX3 RETREG1 CDKN1B COX7C NIFK SLX1B LRRFIP1 CCR6 AHCYL1 IPO11 ARHGEF7 TRAPPC11 CNIH4 ALOX5 NARS1 TMEM87A H2AZ1 ZNF331 CSNK2A2 SPDYE1 PSMB6 MPC1 CALM1 RCAN2 TMSB15B GLTP CEBPZ ZCCHC17 HSPB7 SSTR2 DUSP2 SLC9A6 SLC9A4 ATP5MG FAHD1 CDH13 TCEAL3 TAGAP OSTC RAB5IF PRUNE2 DDX10 ST3GAL1 PTGS2 USO1 UQCRB SEMA4A PSMC5 KLHL42 PGM5 RPLP1 TRIM44 RAX2 TMEM181 PCM1 GPER1 POLR3A TMEM126A MORF4L1 HEYL RHEB SLC2A1 LPIN1 PBX2 TBC1D26 KLHL5 RGL1 ITGA10 SLC25A4 TMEM126B IER3 ZMPSTE24 TAGLN PAPOLA SPIRE1 BRD3 MRPL15 GNB4 GSPT2 TRIB3 OR13C9 TRAPPC2L UTP14C RPL24 KCTD3 MFAP4 AMFR SPIN4 ATP6V0E2 SGCA GPATCH4 EIF3F OLFM1 RNF114 TUT7 TMA7 C1orf54 SLC20A2 RIMS3 SMIM14 ZDHHC19 ZNF32 MRPS6 PTGR3 HEBP2 CDK5RAP2 TOMM20 PSMD7 CNPY2 RABAC1 SAP30 DEFB131A ELP6 CDC16 RAB2B MUC1 MRPL39 FLVCR2 RBFOX2 COL18A1 HERC5 XPR1 MZB1 PBDC1 LDHB UBE3C NUAK1 HEY2 ZNF160 TES AP1S2 PLAC8 UBE2Q2 RPL31 LCLAT1 PLAAT3 NFKBIE COPG2 RAB11A MNDA SMAD5 NAA38 PFKP YWHAB ANGEL2 CYB5A CXCR5 C1QBP NOTCH2 RNF20 EEF1B2 VPS35 KLHDC2 CSE1L RPL36AL PLEKHA1 GATD3 PAICS SNF8 BLOC1S5 KIF1B RAB11FIP5 TPM1 DNAJB6 CTSB SUZ12 SERGEF FOXD1 WDR45B TLE2 IL25 FHIP2A CAPG PSMB5 ISM1 ACTC1 HOXA9 TM2D3 JADE1 DIS3L CD99L2 AK4 MYL9 ACSS2 EIF3E CDK19 NR2F6 SYPL1 MTMR9 ANKRD46 TCEA3 ADH1B ATXN2 PPP2R2A PPP6C ENSA RTRAF MICOS13 TCEAL4 SSU72 XXYLT1 BTG2 PRKD1 PXMP2 UCHL3 BBX ATP13A1 HACD2 PTS RPL38 NARF TGIF1 ESAM HSPB8 MKNK2 TENT5B MDH1 C9orf78 PARP8 ACSL1 KHDRBS3 ANAPC16 SELENOT HNRNPA0 MIF UQCRFS1 SERPINB3 TMED4 MYO1B SLC22A3 POPDC1 ATG5 APEH PPIAL4A KDM5D NEB CIRBP ARHGEF25 ATP5PD SLC11A2 SYNC STOM STRN3 RAB29 BAZ2A AIMP2 MICOS10 MBNL1 TC2N UBE2E1 TIMP2 ANAPC11 KATNAL1 MRPL45 ZNF627 OR4X1 EPRS1 RNF220 FOXO3 RFTN2 LRRC74A PSMC3 BOLA2 CX3CL1 LSM7 BOD1 EIF1B MT1A CLMP ENAH SLC25A23 WASHC3 DDRGK1 NFATC2IP TOX2 TGM2 TPRG1L ITGA3 AMY2B TIMM23 TMEM101 ARL5A UBB DCBLD2 CLIC4 DAG1 CST6 IL9R ASNSD1 SNIP1 FRG1 BLVRA MTLN MED28 YWHAH ERBB2 HLA-DQB1 NOX4 AZIN1 GSTA3 SF3A3 SDC4 MBTD1 GARRE1 TLE1 GMEB2 PCDH15 PMP22 LRP5 PYGB DYNLL1 VPS41 MYO1C MSL3 ADRA1B OR5D14 SRSF3 SETD6 FAM120A HYAL2 MT1M PLXNB1 LAIR1 EXOSC4 SAR1A PNMA8A TOMM5 ILK NT5DC1 ZNF296 AURKAIP1 HSP90B1 PPP3CB ADHFE1 IRAG2 TSPYL1 AHSP JAG1 ZNF770 CDK5RAP1 GSDMB RPS25 PPP3R1 NAA20 RPL37A RBPMS2 HOXA5 RSPRY1 LAMC1 MTSS1 WDFY1 RPUSD4 RPS5 MAP3K5 PRRG1 SYT11 PROCR ELOB ALOX15B ARPP19 COX7A2 KCNIP4 PMEPA1 SHC1 AHNAK2 CAPN15 SVBP PSMA1 SPDYE8 IFNGR1 ZBTB40 TBXA2R HNRNPUL2 IGFBP5 PEA15 HSBP1 ZFYVE21 SCN1A PPT1 SLC39A14 EIF4A1 ZNF22 PPP1R2 RAX MRPS15 UBE2G2 NACAD MYLIP NCF4 BIRC6 RPS14 MCTS1 ADIRF FBXO32 NFE2L1 ATG14 PMM1 AP1S1 CAPN2 MRPS11 CCL3L1 SMIM19 P2RY8 BLOC1S4 RPL26 RNF19B PLEKHO1 CMTM2 C1orf87 RCOR3 PHF2 ZFR CD47 ADARB1 CXCL8 MPZL2 SAE1 TMT1A ITSN1 RPL7 ENY2 CCNG1 ATRAID SRPX UGDH GLIPR1 SERINC3 MT2A RAB3GAP1 ABCF1 RABEPK H1-2 ACVRL1 FXR1 LGR6 PCLAF PSMA5 MT1E TSLIG3A SIGMAR1 WDR83OS CHURC1 LARGE1 MANF RBIS ADAM19 TMEM232 WIPI2 PRPS2 DMAC1 ELF1 BTBD6 ARRB2 PLD5 UGGT2 ZBTB16 ARSB FAM217B BCL2L13 LDB3 G3BP2 CNGA4 NONO ROCK2 MID2 LRTM2 YIPF6 SLC7A2 GNA12 MRPL40 SELENOM VCL KPNA3 TRIM13 SP140L MRPL54 NCKAP1L SLC16A12 TOR1AIP1 NGDN PPP1R3C ITIH5 RARS1 ANTXR2 BCL6 MRAS AMER2 MYH10 AKR1C3 DST DAAM1 ABCB11 DVL3 RPA1 DENR LONP1 CHD8 ZNF207 RBBP7 FAR1 YIF1A TTC27 S100A4 CALU EXOC6B DPY19L1 EMC4 RPL21 COL4A1 COX6B1 HSPB2 IFNA8 SMUG1 STAU1 GALNT15 ETFA OGT RABGAP1 COX7A1 PHF20 CBX6 COPS7A MRPS18C VMA21 TRMT112 GABARAPL2 DYNC1I2 FADS1 PRDM10 CHMP2B RNF121 COPS5 ANO9 TRPC1 UBE2D3 FH PSMA4 SELENOK ARMCX2 HSPA12A SNRPN BCAP29 GPC4 ELOC TMCO1 AZI2 GEMIN6 NCF1 ZMAT2 EXT1 SMARCE1 TPM3 BOP1 HES6 ATP5PF ATP6AP2 MX2 CTDSPL MYL6B DEK PRELID3A MYH11 AXL RPL27 EBF1 ATP1A2 ZNF426 PGK1 UQCRH ATP2C1 ADCY2 HIBADH PPP2CA FAM181B FZD2 AKAP7 CCR7 KCNAB1 VPS4B EEF2K ENOPH1 UCP2 TMTC1 NDUFB11 ANO1 MDH2 RPS24 NTF3 TAB1 C1QTNF6 ACVR1 PADI4 ALB SLC35F2 TMEM203 FCN1 CHKA ANKRD10 C12orf57 SLC26A6 CHAT NFATC1 GLRX USF1 LAMP2 FOXO1 CALHM4 RAB23 LMCD1 RPL35A RBMS3 UBL3 CXCL5 KLHL2 PPP4R3B FXR2 AP2S1 OR2B3 CRLS1 GOLGA5 SDHD ERH RECQL REXO2 ZC3H11A PLRG1 MAP3K6 TMEM97 TM2D1 HMCES YBEY MRPL18 SPIB WDR82 PDK3 MIS12 MAP1LC3B BCR CASP2 NPTX2 ACTN1 MED30 PDGFC NSMF SETMAR RPS15A ZRANB2 SYF2 ALKBH3 PPM1L CPE RAB13 COX17 RPF2 GDA MRPS22 S100P ITGA1 COA3 EFR3A SLC44A1 GAP43 HLA-A DUSP3 HBA2 ALAS2 SOCS3 BHLHE40 ZFAND1 PKD2 GREM1 NDN COXFA4 KRT20 ZHX3 SLC47A1 MRPL33 ZNF532 FAM133B PRAF2 ZNF302 TRANK1 SERINC1 FKBP3 PGM1 SHMT2 BMPR2 CROT SOBP BCL3 TPRKB ASB8 SCRG1 ITPK1 CRIP2 CHMP5 NBPF10 POLR2H GPX4 KBTBD2 LGALS3 EIF2B4 SCOC TBC1D3B COX8A CCDC102A MRPL12 MTMR6 G0S2 GTF2H5 ID3 GASK1B PSMA3 WDR20 HBG1 NLRP12 HBB SF3B6 LYZ HNRNPH1 POLR3H EID1 PKP1 ITGB5 ZNF706 JPH2 RBM14 DAD1 PDE8B PTEN PEBP1 ZNF148 UNC50 LRRC47 DRG1 EPM2AIP1 EDNRA ADH1A SSTR3 DDX39A EGLN2 UFSP2 RBP1 TIPRL PHKB TBC1D16 COPRS LDAF1 AGBL5 ESYT2 ZDHHC16 MRPS16 MGST2 BCAS4 LEMD3 C19orf12 SKIC8 SAV1 PIGM LAMB2 HADH CACNB3 RRAGA SPN MCM3 ANGPTL6 MSRB2 BRK1 LARP1B DCTN2 ATP6V1D ATP5ME TMED5 CSF3R ANKRD35 EFHD1 ARK2N C19orf38 MFSD11 ACLY UBL5 PPM1B PSMG1 RNF14 SCAMP1 NUMA1 ILF3 ZNF385D RFXANK NUDC ZNF362 PSMD6 MMP25 RDH11 FCER1A STRN4 LGALS9B PLN TMOD1 RBSN PRDX6 HSPA2 ATG12 IL2RG FMOD CHCHD2 HINT1 LSM14A COQ8B SSR1 DCUN1D4 DUSP26 ITGAL ITK PSMD14 CBX7 RHOQ RHOBTB3 TNS1 CAMLG RO60 FBL MECOM PIN1 TENT4B DCHS1 MYLK ADCY3 PFDN1 BTF3L4 TRAK2 CCDC25 FCHO2 THYN1 IL13RA2 PDCD10 HAUS2 CNIH1 ARL1 ATOH8 MSRB1 VDAC3 MRAP2 FOXD2 CCDC6 TEAD2 MAOA CLEC2A HSP90AA1 MXRA7 HSCB MGST3 NDUFA9 UBE2V2 ACTA1 STAC2 AP1M1 ITGB1 UTP6 KCTD10 CEBPG RAB34 SNU13 CTNNA1 OSBPL1A IL4I1 SPRY2 KDM6B DEF8 NUCLEOLIN NICN1 CABP5 SVIL RAB27A GYG1 TMIGD3 ARL6IP5 NFRKB ELK1 SEZ6 KPNB1 SYDE1 FGFRL1 VAMP3 ISOC2 RNF115 WFS1 UTP11 ADAMTS8 GRIPAP1 ARMCX1 LEF1 ZNF25 IGIP EXT2 HCFC1 SYNJ2BP MRPS10 CDKN2B DCAKD S100A12 RCN2 PDIA6 NLRP1 IFT74
